Gene lists read by software from the paper's tables and supplementary files (Rummagene). Names were converted to human gene symbols, whatever the organism studied; row order is not kept.

Genes (5): DGAT2 LCLAT1 PLPPR2 ABHD5 MBOAT2
Column: 13019_2025_3525_MOESM2_ESM.xlsx-select_hub_LMRGs_cor-Table_S1_Correlation_analysis_of_biomarkers_and_lipid_metabolism_genes

Genes (667): UGCG DPEP1 ABHD16B PTK2B LPCAT2 PDGFRB SERINC1 ENO2 ACADM NUS1 METAP1 LSS OSTC PLSCR1 MED8 CYP2C9 CYP19A1 ARNT2 PLPPR4 B4GALNT1 RXRA PNPLA4 CHKB LIPF PRKCD CYP2E1 ATM ACADSB PLA2G4D CYP11B2 MFSD2A SYNJ2 TBL1XR1 INMT SLC44A1 CEBPB SUCLG1 PIK3C2G EFR3A ACOXL APOA4 HADH CYP2J2 CEL GPCPD1 MIGA1 RETSAT PLA2G4F GC ELOVL2 SOCS4 SEC23A ASAH1 ACP6 PLA2G2D SLCO1A2 DGAT2 IP6K3 HSPH1 PLAA HSD11B1 PRKAR1B MED31 LGALS13 VDAC1 PNLIPRP1 PLA1A SCP2 PIGB FIG4 TIPE3 SH3YL1 APOC3 LYPLA1 CPNE7 PTGIS PON3 EPHX2 GPX3 ESYT1 PSME1 CUBN ALAS1 CH25H ABCG1 LPCAT1 STARD10 SUCLG2 IPMK CYP4F2 AHR ACSL4 CYP2B6 ALPI SOCS7 H2AZ1 GLTP MED1 ENPP6 WDR81 LIPA PLD4 HSD17B4 CDIPT HACD4 PRKAG3 SMPDL3B CYP7B1 CYP3A4 ETNPPL MTMR12 GCDH ELOVL4 CD81 CYP27A1 IDI1 NFYA APOE SUMF2 SPTLC1 MTM1 G0S2 GLIPR1 PDGFRA CD36 PDHB GK SLCO1B3 PTGES RAB14 PGAP1 ALDH3A2 MTMR1 INSIG2 ACOX2 PIGK PLAAT1 AKT3 ABCB11 SRC RAN ACOT11 DECR1 HSD11B1L NEU4 MBOAT2 TGS1 AGPAT5 PIK3CG PLAAT4 CSF1R AOC3 PLCG2 CEBPD ARV1 EP300 CPNE6 PIK3CB EFR3B SELENOI CLOCK ETNK1 PIP4P2 SLC22A5 TIPE2 MTMR10 NCOA6 PHB2 SPTSSA PLCG1 IDH1 ZNF638 COMT ALOX15 INPP5F VNN1 ALOX5 FPR2 AKT1 CYP1B1 FABP2 CERS4 ORMDL2 PIK3R4 ALOX12 HPGDS ORMDL3 PLPP2 BPNT2 ACBD5 PLPP4 ERP29 PGAP2 MCEE S100A10 NCOA2 FABP7 WNT10B CYP3A5 CREBBP CYP2C8 TTC7B DLST PHYH ADH1B TEK NPC2 AADAT GLB1L PAFAH1B1 PLA2G5 HTR2A HACD2 SBF2 PRKD2 PRKAB2 PTDSS1 ACSS1 PRKAR1A LPL MED13L SREBF1 MED11 CERS2 SGMS2 ARSL FASN PIGW SLCO1B1 PLA2G2A VAV3 PLPP5 CCR7 GGT5 PLEKHA5 LIPH ALDH2 SGMS1 MED17 LPIN1 SDHD PITPNB HSDL2 NEU2 AGPAT1 HACL1 SEC24A ADIPOQ AKR1D1 HSD3B7 LRP2 MTMR3 DOLPP1 APEX1 OSBPL8 CEBPA PGS1 PRKACG ARSD SEC14L2 LYPLA2 LGALS1 MTF1 LPIN2 SGPL1 PON1 ECH1 GPD1L PPT1 LCAT AGAP2 PRKAA1 ECHS1 OXCT2 PLA2G1B ALDH1A1 DPEP2 DNAJC19 ADH1C ACBD4 SULT1E1 CSNK2A1 NBN PNLIP DBI CCL21 ALAD BDH2 HSD17B8 UGT8 FDFT1 CRLS1 OSBPL3 PIK3C3 MED12 SLC25A20 SLC44A2 GABARAPL1 PLA2G2E OXSM HADHB LCLAT1 PLPPR2 PLA2G4C CYP46A1 DLD BDH1 PLEK PRKAG1 ACADS RXRB FH PTPN13 CPOX DGKI PHOSPHO1 PIP4K2A CD19 MED7 AGK PPP1CC HSD3B1 SERINC2 ACSBG2 MVK DGKA SCARB1 VAPB HEXB PRKAG2 CROT HMGCL PIGV TPTE PSAP FABP4 NUDT19 SLA2 PIGU NOD2 GRHL1 CBR3 DHDDS SERINC5 ELOVL5 SERINC3 PMVK GAL3ST1 CERT1 CERK CYP1A1 CPNE3 SDHA TBXAS1 PLPPR1 MIF PLBD1 MDH1 RORA MTMR2 PIGM KLF4 PRKAB1 DDHD1 ALB GLA LIPI PLAAT5 GDE1 MOGAT2 FA2H FDX1 OXCT1 CYP11B1 ERLIN2 SUCLA2 ACSL6 ACAA2 FMO1 FDPS FGR DPM1 ACHE GPD1 CCNC PLEKHA3 ANGPTL4 PLA2G12A CRYZ SERPINA6 PLB1 ELOVL7 CCND3 LPIN3 MID1IP1 PRKD1 CPNE1 TSPO OSBPL6 MED24 TDO2 CYP39A1 CDK8 APOC1 SPHK1 LPCAT4 LDLR SOCS2 LYN GK3 PPP1CA AKR1A1 HSD17B7 IMPA2 ADIPOR2 OSBPL9 ALDH3B1 GDPD3 DGKB SOAT1 ALDH3B2 PNLIPRP3 CHRM5 CAPN2 PTEN PNPLA8 ALOX5AP ITPKA INPP4B SYNJ1 PIK3CD ESYT2 MED30 SMS UGDH CERS3 MED14 OLAH LDLRAP1 DPAGT1 FAM120B MDH2 PIGC HSD11B2 GGPS1 ACAT1 MBOAT1 CDK4 TXNRD1 PIP5K1A STARD3NL CD1D TNF UBE2I PLA2G7 AKR1C4 PDHA1 UGT2B15 SGPP2 ARF3 AKR1B1 ALDH7A1 TIAM2 PLIN2 PIK3C2B TNFRSF21 APOA5 UROD MTMR4 DGKZ STARD4 RDH11 TECRL HTR2C GPX7 FABP6 STOML2 GPS2 MED4 SUMF1 VDAC3 CCKBR HMGCS1 DGKE ANKRD1 SLC27A5 ABCA1 SLC44A3 PPARA SOCS3 SRD5A2 ADSL IMPA1 HCCS GBA2 GRHPR SDHC UBE2L6 YWHAH PRKAA2 ORMDL1 GPAT3 ERLIN1 MBTPS1 IL4I1 ESYT3 GALC DDHD2 AKR1B10 ACSL3 NDUFAB1 PTPRG EGR2 CGA HAO2 ACER3 FADS2 GNPAT SPTLC2 CYP4A11 CHD9 ACSS2 SAR1B AUH TNFAIP8 LBR CYP4F3 FAAH2 PRXL2B PPARG ADH5 INPP4A ACOT6 HSD17B12 ABCC3 SULT2A1 VDR SGPP1 PIGP GM2A NCOA3 MED23 ACSL5 MOGAT1 TP53INP2 SLC25A17 SLC44A4 CISH FLT3 PTGES3 FGF1 HIBCH AHRR ECI2 HMGCR PRKD3 CHPT1 CSNK2B GK2 CBR1 PLCD1 PIGF PIGA PCBD1 MED13 GPX1 ACLY NCAPH2 GNB3 ADGRF5 ACAT2 PLPPR5 GPAA1 ACSL1 CTSA PLEKHA6 PCYT1A PLA2R1 PRKACB PNPLA3 BLVRA ACOT13 FAR1 BMPR1B PLIN3 NAPEPLD DPEP3 FAR2 PIGL GLUL GPX4 ALDH9A1 THRSP THEM4 CEPT1 INPP5J CETP ABHD3 SORT1 PLA2G12B SRD5A3 DEGS1 ANGPTL8 NFYB SEC24C CIDEA PCTP PLPP6 GPX5 HSD17B10 ARSI MTMR9 HMGCLL1 PTGS1 FMO5 KDSR SP1 PLPP3 HSD17B11 PLA2G4A KIT ACOX1 ESRRA PLCH2 CCL19 PIP4K2B NRF1 ABHD5 ITPKB PLCB2 EBP ALOX15B CA4 SACM1L PLEKHA1 PCCA PIKFYVE DGKG LPGAT1 PIP5KL1 HDAC3 ALOX12B SCAP BPHL SOD1 MBOAT7 PNPLA2 HSD17B14 HADHA HPGD ZNF467 CYP4F11 STARD7 CDS1 BAAT CYP2R1 BMX CYP2D6 CDK19 SEC24D CDC42 SEC24B CERS5 PTGS2 LRP1 ADH6 SAMD8
Column: 13019_2025_3525_MOESM2_ESM.xlsx-select_hub_LMRGs_cor-Unnamed_1

Paper: PMC12239505
